Gene lists read by software from the paper's tables and supplementary files (Rummagene). Names were converted to human gene symbols, whatever the organism studied; row order is not kept.

Genes (73): APP, BMP2, BMP4, BMP5, COL11A1, COL13A1, COL14A1, COL16A1, COL18A1, COL1A1, COL1A2, COL21A1, COL22A1, COL27A1, COL3A1, COL4A1, COL4A2, COL4A5, COL4A6, COL5A1, COL5A2, COL6A1, COL6A2, COL6A3, COL8A1, COL9A1, COL9A2, CXCL12, DLK1, DLL1, DLL3, EFNA1, EFNA2, EFNA5, EFNB1, EFNB2, EGFR, EPHB6, FAM3C, FGF9, FGFR1, FGFR2, FN1, GAS6, GRN, IGF2, JAG1, JAM2, JAM3, LAMC1, MDK, NTF3, OGN, PDGFA, PDGFC, PDGFD, PGF, PLXNB1, PROS1, PTN, RPS19, RSPO3, SEMA3A, SEMA3E, SPP1, TGFB3, THBS1, TIMP1, TNC, TNF, VEGFA, VEGFB, WNT5A
Column: 41467_2020_19012_MOESM3_ESM.xlsx-Sheet1-Supplementary_Data_1_Putative_ligands_and_receptors_pairs_between_the_stem_and_mesenchymal_cells
Caption: stem cells have not been comprehensively characterized. We identified stem cell-specific genes including SOX2, PROP**1**  Dataset 1

Genes (53): ACKR3, ANTXR1, AXL, C5AR1, CD46, CD74, CD83, CXADR, CXCR4, EFNB2, EFNB3, EGFR, EPHA2, EPHA3, EPHA4, EPHB3, EPHB4, EPHB6, FGFR1, FGFR2, FZD1, FZD2, FZD3, FZD6, HBEGF, HLA-DRB1, IGF1R, JAM3, LGR4, LRP1, NCAM1, NGFR, NOTCH1, NOTCH2, NOTCH3, NOTCH4, NRP1, NRP2, NTRK3, PDGFRA, PDGFRB, PLXNB2, PLXND1, PTGER4, PTPRK, PTPRS, ROR1, ROR2, SEMA4D, SMO, SORL1, TGFBR3, TNFRSF1A
Column: 41467_2020_19012_MOESM3_ESM.xlsx-Sheet1-Unnamed_1
Caption: stem cells have not been comprehensively characterized. We identified stem cell-specific genes including SOX2, PROP**1**  Dataset 1

Genes (174): A1BG, ACOT9, ADAM28, ADAMTS6, ADI1, AGR2, ALDH2, ANKRD49, AP1M2, APOLD1, ARC, ARHGAP36, ARHGEF3, ARL16, ATAD2, ATF3, ATP6V1B2, B2M, BAG3, BEX5, BIRC5, BMP3, BTG2, C1orf54, C2orf68, CA8, CCN2, CD74, CDKN1A, CETN2, CGA, CHMP4C, CLU, COX7A2L, CPNE1, CRABP2, CREM, CSF3R, CSRNP1, CXCL13, CXCL8, CXXC4, CYP26A1, DHRS3, DMRTA2, DNAJB1, DNER, DNMT3A, DOK6, DUSP2, DYNC1I2, EGR1, EZR, F3, FAM107A, FAM161A, FLRT3, FOS, FOSB, GFRA1, GLUL, GNPDA1, GPC6, GPX7, GRIA4, H4C11, HIF1A, HIF3A, HLA-A, HLA-B, HMGA2, HMGN1, HPGD, HSP90AA1, HSPA1A, HSPA1B, HSPA2, HSPA6, HSPB1, IFI6, IGF2BP1, IGF2BP3, IGSF1, INSR, IQGAP2, ITM2A, JAK1, JUNB, KIF1A, KIF5B, KLHL8, LCOR, LDHB, LGALS3, LGALS3BP, LIPA, LMAN1, LTA4H, LTBP1, MFAP4, MIS18BP1, MT1E, NEFM, NEK2, NENF, NPAS4, NPTX2, NR0B1, NR4A1, NR4A2, NRXN1, NSDHL, NSG1, OTOS, PAPSS1, PARD6A, PCSK1, PCSK1N, PGF, PGM2L1, PGRMC1, PITX2, PKN2, PLIN2, PLXND1, PNMT, POGZ, PRR15L, PRXL2A, PTPRN, PUM1, RAB31, RASSF6, RBFOX2, RBP4, RCN1, RIIAD1, RNPC3, S100A11, SCG2, SCG5, SERBP1, SIMC1, SLC7A14, SMARCE1, SNX6, SON, SOX4, SPP1, SSX2IP, SULT1E1, TAGLN3, TCEAL6, TEAD3, TGFBR3L, THOC3, THRAP3, TMEM130, TMSB15B, TMSB4X, TOB1, TOP2A, TRIM7, TSPAN6, TXNIP, UBC, UBE2C, VGF, VIM, WASF2, YIPF6, ZKSCAN1, ZNF317, ZNF331
Column: 41467_2020_19012_MOESM6_ESM.xlsx-DEGs_subtypes_corticotrope-Unnamed_0; 41467_2020_19012_MOESM6_ESM.xlsx-DEGs_subtypes_corticotrope-gene
Caption: (e.g., HMGA2), suggesting that they could potentially proliferate (Fig. 5d, e, and Supplementary Data **4**)  Dataset 4

Genes (289): A2M, ACTN1, ADCY2, ADM, ADM5, AGL, AIF1L, ALPK3, AMDHD1, ANXA2, AP3S1, ARG2, ARPC1B, B2M, B9D1, BACH1, BDNF, BMERB1, BOLA3, BST2, BTD, C18orf32, CADM2, CALB1, CALB2, CALM3, CALY, CAPG, CAPN2, CAPSL, CAVIN3, CD55, CD59, CD63, CD83, CDH10, CDR2L, CENPW, CGB7, CGB8, CHGA, CHRNA1, CHRNE, CHST1, CIB1, CIRBP, CITED1, CNPY2, COCH, COL11A1, COX16, CTSA, CTSC, CUTA, CYP11A1, DLAT, DNAJC12, DPM3, DRC9, DSEL, DSG2, DUSP1, EEF1B2, EIF4EBP1, EIF5B, ELL2, ENDOD1, ENO3, ENTREP1, ERP44, ETV1, FABP3, FABP5, FAIM2, FAM114A1, FKBP11, FKBP7, FNDC3A, FOLR1, FOS, FRMD3, FSHB, FUCA2, FYB2, FZD7, GATA2, GATB, GCA, GEM, GLCE, GMDS, GNG5, GNG8, GNRHR, GPX7, GRN, GSN, GUCA1A, GUCY1A1, GUCY1B1, GULP1, H3-3B, HADHB, HES1, HHATL, HMGN3, HOOK1, HPGD, ID2, IER2, IFI27L1, IFT20, IFT57, IGF2BP3, IGF2R, IGFBP3, IGFBP6, IL1B, IMP4, INAFM1, ITGA3, ITGBL1, JAG2, JUN, JUNB, KBTBD11, KCNK1, KCNK3, KCTD12, KDELR3, KLHL41, KRT10, KRT19, KRTCAP2, LDHA, LGALS1, LGALS3, LHB, LIPA, LMAN1, LOX, LRRC39, LRRN3, LRRTM3, LY6E, LY6H, MANF, MC2R, MCAM, MCFD2, MFGE8, MGST3, MPC1, MPHOSPH6, MRPL37, MSH3, MT1E, MT1F, MT2A, MT3, MXRA7, MYDGF, MZT2B, NACAD, NAGA, NDUFAF4, NDUFS3, NDUFV3, NFS1, NICOL1, NMB, NME1, NPTX2, NRN1L, NT5DC3, NTS, OGN, ORMDL2, OST4, P3H2, PAM, PARM1, PCSK1N, PDGFRL, PDZD7, PEG10, PGRMC1, PHF19, PITPNC1, PKIA, PKIB, PLAUR, PLK3, PNPLA2, PON3, POPDC3, PPP1R1C, PPP1R27, PPP6R1, PRADC1, PRDX4, PRKCD, PRL, PRSS8, PSAP, PTTG1, RAB21, RABAC1, RASGRF1, RCN1, RCN3, REV1, RGS3, RGS4, RHOBTB3, RHOC, RPS27L, RPS4X, RTBDN, S100A11, S100A13, SCG2, SCGB2A1, SCT, SDF2L1, SDR16C5, SEC23IP, SELENOM, SERPINA3, SERPINE2, SERPINF1, SIL1, SINHCAF, SKAP1, SLC20A1, SLC2A1, SLC35E2B, SLC38A1, SLC38A2, SMCO4, SMIM22, SPCS3, SPP1, STARD10, STC1, STMN1, STOM, STRA6, SULT1E1, SUPT3H, SYNE2, TAF10, TAGLN2, TCAF1, TDO2, TIMP1, TIMP2, TKFC, TLCD1, TMED3, TMEM176B, TMEM200A, TMEM33, TMEM70, TMEM9, TMEM91, TNFRSF12A, TNNC1, TOB1, TPD52L1, TUBA1C, TUBA4A, TXNDC12, UAP1, UCHL3, UQCC2, VEPH1, VGF, VIM, VKORC1, VMO1, VSNL1, VSTM2A, WIPI1, WNT4, YIPF2, YWHAG, ZBTB20, ZG16B
Column: 41467_2020_19012_MOESM8_ESM.xlsx-DEGs_subtypes_Gonadotrope2_4-Unnamed_0; 41467_2020_19012_MOESM8_ESM.xlsx-DEGs_subtypes_Gonadotrope2_4-gene
Caption: five clusters, Gonadotrope2 had the most DEGs, and comparing between Gonadotrope2 and Gonadotrope4 identified 2**6**  Dataset 6

Genes (206): ACTA2, ARID1A, ASCL2, ASPN, BCL9, BCL9L, BMPR1A, BRAF, CDC73, CDH1, CDH11, CDH2, CDX2, CLDN1, CLDN10, CLDN11, CLDN12, CLDN18, CLDN23, CLDN4, CLDN6, CLDN7, CLDN8, CLDN9, CLDND1, CNOT1, CNOT2, CNOT3, COL1A1, COL1A2, COL24A1, COL3A1, COL4A1, COL4A2, COL4A5, COL4A6, CRIPTO, CTNNB1, CTR9, CUL4A, DDX6, DIS3L2, DPPA4, DSG2, EIF4E, EIF4ENIF1, ELAVL1, ELF5, EOMES, EPCAM, EPHA1, ESRP1, ESRP2, ESRRB, ETS1, FAP, FGF10, FGF2, FGF4, FN1, FOXC2, FOXD3, FOXP1, FZD7, GATA2, GNL3, GRHL1, GRHL2, GRHL3, GSC, HES1, HMGA2, ITGA3, ITGA5, ITGAV, ITGB1, ITGB6, KDM2B, KDM3A, KDM4C, KIT, KLF10, KLF4, KRT10, KRT14, KRT15, KRT18, KRT19, KRT20, KRT5, KRT7, KRT8, L1CAM, LAMA1, LAMA3, LAMB1, LAMB3, LAMC1, LAMC2, LBH, LDB1, LDB2, LEF1, LEO1, LIF, LIG4, LIN28A, LOX, LOXL1, LSM1, MED10, MED12, MED14, MED15, MED21, MED27, MED28, MED30, MED7, METTL14, METTL3, MMP19, MTF2, NANOG, NCOA3, NIPBL, NKAP, NODAL, NOG, NOTCH2, NR2E1, OCLN, OVOL1, OVOL2, PADI4, PAF1, PBX1, PDGFRA, PDGFRB, PELO, POLR2A, POLR2B, POLR2C, POLR2D, POLR2E, POLR2F, POLR2G, POLR2H, POLR2I, POLR2J, POLR2K, POLR2L, POU5F1, PRDM14, PRDM16, PRRX1, RAF1, RBPJ, RIF1, RTF1, S100A4, SALL1, SALL4, SAV1, SDC1, SETD6, SFRP1, SKI, SMAD2, SMAD4, SMC1A, SMC3, SMO, SNAI1, SNAI2, SOX2, SOX4, SOX9, SPI1, STAT3, TAL1, TBX3, TET1, TJP1, TJP2, TJP3, TP63, TRIM8, TUT4, TWIST1, TWIST2, VANGL2, VCAM1, VIM, VPS72, WNT7A, YAP1, ZC3H13, ZEB1, ZEB2, ZFP36L2, ZHX2, ZIC3, ZNF322, ZNF358, ZSCAN10
Column: 41467_2020_19012_MOESM4_ESM.xlsx-emt_stem_scores_genes-Unnamed_1
Caption: epithelial score (E.score), a mesenchymal score (M.score) and a stemness score (S.score) (Supplementary Data **2**)  Dataset 2

Genes (58): ABCC8, ABHD6, AR, ARHGEF3, ATP1B1, BCR, BLCAP, CDH7, CFC1, CHST9, CITED1, CPEB1, CRYAB, CSTB, CYB5A, DGKK, DPP10, EPCIP, EZR, FKBP5, FRMD3, FST, FSTL5, GAL, GLRB, GNB3, HPN, INSR, KRT18, KRT8, LAIR2, MB, MIB2, NSDHL, PCOLCE2, PCSK1, PDE4DIP, PDK4, PMAIP1, PPFIA2, RAB3C, RALYL, RASEF, RASSF6, RPRM, SCD, SERPINF1, SERTM1, SEZ6L, SLC39A8, SMIM18, SSX2IP, SYNE2, TDRD9, TIGAR, TMEM190, USP6NL, VWA5A
Column: 41467_2020_19012_MOESM9_ESM.xlsx-humanFC1_rodentFC0_25_padj0_01-Supplementary_Data_7_Cell_type-specific_DEGs_between_human_and_rodent
Caption: and then identified human (or fetal)-specific genes and rodent (or adult)-specific genes (Supplementary Data **7**)  Dataset 7

Genes (13): CBLN1, CNTNAP2, FAM241A, GAP43, KHDRBS2, LMO1, MFNG, NEGR1, NEUROD1, NRXN1, PTPRZ1, RPRML, WNT4
Column: 41467_2020_19012_MOESM9_ESM.xlsx-humanFC1_rodentFC0_25_padj0_01-Unnamed_1
Caption: and then identified human (or fetal)-specific genes and rodent (or adult)-specific genes (Supplementary Data **7**)  Dataset 7

Genes (56): ALPK3, ANKS1B, AP3B1, ARG2, B9D1, BAIAP3, C1GALT1C1, CADPS, CCDC68, CELF4, CFAP144, CFAP65, CFAP90, CHDH, CNR1, CSH1, DEFA6, DEPP1, DNAJC12, DPCD, ELL2, ENPP1, ENPP2, ERC2, FAM229B, FBXO32, FICD, FXYD3, GADD45G, GH2, GNAS, HTRA1, IL17RB, KDELR3, KRT10, LMO3, MRLN, MT1F, NISCH, OTOS, PENK, PKIB, PLAAT3, PRUNE2, QPCT, RCN1, RTF2, SEC11C, SLC44A3, SMIM22, SYNM, SYT10, TCEAL6, TDRD9, TRIM7, USP31
Column: 41467_2020_19012_MOESM9_ESM.xlsx-humanFC1_rodentFC0_25_padj0_01-Unnamed_2
Caption: and then identified human (or fetal)-specific genes and rodent (or adult)-specific genes (Supplementary Data **7**)  Dataset 7

Genes (6): GABRB1, HOMER2, KCNK2, NOG, PCSK6, WNT10A
Column: 41467_2020_19012_MOESM9_ESM.xlsx-humanFC1_rodentFC0_25_padj0_01-Unnamed_3
Caption: and then identified human (or fetal)-specific genes and rodent (or adult)-specific genes (Supplementary Data **7**)  Dataset 7

Genes (55): ABLIM2, ACOT7, ACVR1C, ARHGAP36, BAIAP3, BTBD8, C21orf58, CAPSL, CCDC184, CCDC74B, CELF4, CELF5, CFAP144, CFAP276, CFAP95, CHD5, DIO2, DPP6, ELAVL4, EPCIP, FAIM2, FGF13, FNDC9, GNAO1, HPCAL1, HTATSF1, JPH4, LGALS3, MAOB, MYT1L, NCOA7, PACRG, PAK3, PARM1, PCOLCE2, PCSK1N, PEG10, PIERCE2, PLPPR4, RAB3A, RADX, RIIAD1, RIMS2, RIT2, SLC17A6, STMN4, SYBU, SYNPR, SYT10, SYT4, TAGLN3, TCEAL6, TPPP3, VMO1, ZNF331
Column: 41467_2020_19012_MOESM9_ESM.xlsx-humanFC1_rodentFC0_25_padj0_01-Unnamed_4
Caption: and then identified human (or fetal)-specific genes and rodent (or adult)-specific genes (Supplementary Data **7**)  Dataset 7

Genes (74): ACOT7, AMER2, AP1S2, APBB2, ARFGEF3, ARHGAP36, ATP1A3, BEX5, BRINP2, C21orf58, CALB1, CALB2, CCDC74B, CELF4, CELF5, CEP126, CHST8, CLU, CNTNAP4, COL22A1, COPG2, COX7A1, CXCL14, DIRAS3, DSP, ELAVL3, ENO2, FEV, FNDC9, FOXL2NB, GAP43, GDAP1L1, GNAO1, HSD11B1L, IFI6, INA, KCNQ2, LGALS3, LY6H, MAP1A, MAP1B, MS4A8, MYT1L, NAALAD2, NCAM1, NOL3, NPB, NSG2, P4HTM, PABIR2, PAK3, PCSK1N, PFKP, QDPR, RADX, RAP1GAP2, REC8, RPS6KA6, RTN1, RYR2, SLIT1, SNCG, SPON1, SSTR2, ST6GALNAC5, STMN4, SV2A, SYBU, SYNPR, TCEAL6, TMEM163, TMEM179, VAT1L, ZCCHC12
Column: 41467_2020_19012_MOESM9_ESM.xlsx-humanFC1_rodentFC0_25_padj0_01-Unnamed_6
Caption: and then identified human (or fetal)-specific genes and rodent (or adult)-specific genes (Supplementary Data **7**)  Dataset 7

Genes (6): DPP10, RAB27B, RESP18, RORB, RTL4, TRHR
Column: 41467_2020_19012_MOESM9_ESM.xlsx-humanFC1_rodentFC0_25_padj0_01-Unnamed_7
Caption: and then identified human (or fetal)-specific genes and rodent (or adult)-specific genes (Supplementary Data **7**)  Dataset 7

Genes (66): ACHE, AGR2, ATP1B2, C12orf75, CALB1, CCDC69, CD9, CEND1, CHID1, CLU, CPZ, CRELD2, DAPL1, DGCR6, DPP7, DRC9, ECRG4, EPS8L2, ETNK2, FAIM2, FBXO2, FKBP2, FOLR1, FOXL2NB, FSD1L, GAD2, GNG4, GNG8, GNPTG, GSDME, HMGN5, KCNH2, LRPAP1, MCOLN3, MCRIP2, MT3, NEFM, NMB, NPNT, NPTX2, NPW, NUCB2, NUDT14, PGAM2, PLA2G1B, PLD3, PON3, PRDX4, PRLHR, PTPRN, RAMP1, RHOD, SCGB2A1, SERPINF1, SLC7A14, SPOCK2, SSR4, TCEA3, TSPAN1, UPP1, VMO1, WFDC2, WNK3, ZCCHC12, ZFX, ZG16B
Column: 41467_2020_19012_MOESM9_ESM.xlsx-humanFC1_rodentFC0_25_padj0_01-Unnamed_8
Caption: and then identified human (or fetal)-specific genes and rodent (or adult)-specific genes (Supplementary Data **7**)  Dataset 7

Genes (31): ANK3, AR, BCAR3, BCL11A, CKMT1B, DNM3, ESR1, GAS2, GGH, GPR101, HPCAL4, ICAM5, IGDCC4, IHH, KCNA4, KCNC4, KCND2, KRT7, LAMA1, LSAMP, LYNX1, MAN2A1, NMU, NR0B1, NR0B2, NTRK3, PRKCB, RASGRF1, SPP1, ST18, TSPAN2
Column: 41467_2020_19012_MOESM9_ESM.xlsx-humanFC1_rodentFC0_25_padj0_01-Unnamed_9
Caption: and then identified human (or fetal)-specific genes and rodent (or adult)-specific genes (Supplementary Data **7**)  Dataset 7

Genes (389): ACAA1, AEBP1, AEBP2, AHCTF1, ANXA1, ANXA11, APEX1, AR, ARFGAP1, ARG2, ARID4A, ARID5A, ARID5B, ASCL1, ATF3, ATF4, ATOH7, BCL11A, BHLHE40, BHLHE41, BRF1, CANX, CARHSP1, CAT, CD59, CDIP1, CEBPB, CEBPD, CELF4, CELF5, CELF6, CHD2, CKMT1B, CLK1, CLOCK, CNBP, CPEB1, CREB1, CREB3, CREB3L2, CREBL2, CREM, CSDE1, CSRNP1, CSRNP2, CSRNP3, CTNNB1, CXXC4, CXXC5, CYB5R1, CYCS, DACH1, DACH2, DBP, DDIT3, DIS3, DMRTA2, DNAJC1, DNMT3A, DPF1, DPF2, DUSP26, EEA1, EEF1D, EGR1, EGR2, EGR3, EGR4, ELF3, EPAS1, ETFB, ETV5, EWSR1, EZR, FEV, FEZ1, FOS, FOSB, FOSL1, FOSL2, FOXJ1, FOXL2, FOXO1, FOXQ1, GADD45A, GATA2, GATA3, GOT1, GPBP1L1, GRHL2, GTF2B, GTF2I, GZF1, H1-10, H2AZ1, H2BC21, HADHB, HCFC2, HDAC2, HES1, HES6, HEY1, HIF1A, HIF3A, HINFP, HLF, HLTF, HMBOX1, HMG20B, HMGA1, HMGA2, HMGB1, HMGB2, HMGB3, HNRNPA1, HNRNPC, HSF1, HSPA1L, HTATIP2, ID1, ID2, ID3, ID4, IKZF5, ING4, IRF1, IRF8, IRF9, ISL1, ISL2, JAZF1, JUN, JUNB, JUND, KDM4C, KDM5B, KLF10, KLF2, KLF4, KLF5, KLF6, KLF9, LHX3, LITAF, LRRFIP1, LSM6, LUZP1, LUZP2, LZTR1, MACROH2A1, MAFB, MAFF, MAGEF1, MAPK1, MBNL2, MECOM, MEF2C, MEIS1, MEIS3, METTL3, MIER1, MITF, MLLT10, MLXIP, MRPL2, MSX1, MTF1, MTF2, MXD1, MXD4, MYC, MYCL, MYT1, MYT1L, MZF1, NAP1L1, NCOA1, NEUROD1, NEUROD4, NFAT5, NFE2L1, NFE2L2, NFIA, NFIB, NFIC, NFIL3, NFIX, NFRKB, NKRF, NKX2-2, NME1, NONO, NPAS4, NPDC1, NR0B1, NR1D1, NR2F2, NR3C1, NR3C2, NR4A1, NR4A2, NR4A3, NR5A1, NUCB1, NUP107, OSR2, P4HB, PARP1, PATZ1, PAX6, PBX1, PDCD11, PDLIM5, PEG3, PGAM2, PHF19, PHLDA2, PHTF1, PIAS1, PIN1, PITX1, PITX2, PKM, PLAG1, PLAGL1, POLD2, POLR2A, POU1F1, PPARGC1A, PRDX5, PREB, PRNP, PROP1, PROX1, PSMA6, PURA, RAB2A, RAB7A, RAN, RBBP9, RBFOX2, RBM17, RBM8A, RBPJ, REL, REST, RFC2, RFX2, RFX4, RFXANK, RIOK2, RNASEH2C, RORB, RPL6, RPS10, RUFY3, RXRA, RXRG, SALL1, SALL2, SATB1, SCML4, SEMA4A, SF3B1, SFPQ, SGSM2, SIX1, SIX3, SIX6, SKI, SKIL, SMAD3, SMAD4, SMAP2, SMARCA1, SMARCC1, SMARCC2, SMARCE1, SNAPC2, SOD1, SON, SOX11, SOX2, SOX4, SP100, SPATS2, SREBF1, SREBF2, SRF, SRP9, ST18, SUCLG1, TAF9, TAGLN2, TBX19, TBX3, TCEAL2, TCEAL6, TCF12, TCF25, TCF3, TCF4, TCF7L1, TCF7L2, TEAD3, TEF, TET1, TFDP2, TFEB, TGIF1, TGIF2, THAP7, THRB, THYN1, TIA1, TIGD1, TIMELESS, TMEM33, TMF1, TOB2, TOX, TOX2, TP53, TRIB1, TRIB3, TRIP10, TRPS1, TSC22D1, TSC22D3, TSHZ1, TSHZ2, TSN, TSNAX, TUB, U2AF1, UBB, UQCRB, USP39, VDR, VPS72, XBP1, YBX3, YWHAZ, ZBTB10, ZBTB16, ZBTB20, ZBTB21, ZBTB38, ZBTB4, ZFHX3, ZFHX4, ZFP36L1, ZFP36L2, ZFX, ZNF10, ZNF117, ZNF146, ZNF165, ZNF184, ZNF195, ZNF217, ZNF22, ZNF226, ZNF25, ZNF275, ZNF286A, ZNF300, ZNF302, ZNF326, ZNF331, ZNF385C, ZNF395, ZNF397, ZNF43, ZNF446, ZNF483, ZNF518A, ZNF521, ZNF540, ZNF580, ZNF585A, ZNF585B, ZNF608, ZNF622, ZNF644, ZNF667, ZNF761, ZNF821, ZSCAN18
Column: 41467_2020_19012_MOESM5_ESM.xlsx-slingshot_TFs_1e-5_Stem1Start-gene
Caption: progression, with some TFs showing peak expression in intermediated stages (Fig. 4b, Supplementary Data **3**)  Dataset 3

Paper: PMC7572359
